Paper: PMC6743784
Source: Rummagene, which extracts columns of genes from supplementary tables. Genes are given as human symbols even where the study used another organism, and not in the table's order.

Column: ppat.1008025.s005.docx-0-Unnamed_0
Caption: manufacturer protocol. The sequence of primers used in the study is provided in the **S1 Table**  List of primers used for real-time PCR.(DOCX)  Click here for additional data file
Genes (13): CDC45, CCND1, ORC3, CDC6, ORC2, CDK2, MCM3, CCND2, ORC5, CCND3, CCNE1, ORC1, ORC4

Column: ppat.1008025.s006.docx-0-Antibody
Caption: detection of signals. A complete list and details of antibodies used are provided in **S2 Table**  List and details of antibodies used in this study.(DOCX)  Click here for additional data file
Genes (13): ORC3, ORC1, ORC4, CDC6, GAPDH, PDK1, ORC2, CDK2, ORC6, CDT1, ORC5, CDC45, MCM3
